Paper: PMC9483169
Source: Rummagene, which extracts columns of genes from supplementary tables. Genes are given as human symbols even where the study used another organism, and not in the table's order.

Column: DataSheet2.xlsx-Table_S6-Unnamed_2
Caption: Click here for additional data file
Genes (1588): SLC9B2, RPS6KB1, UGT1A4, DHX29, XPA, BRAF, HDAC8, GRIN1, PTPN2, MMP25, QRSL1, INCENP, ADH7, SCAMP2, CXCL8, RAF1, AKR1E2, VAMP2, EPHA6, ABCB1, GRK5, RSPO3, GABRG2, POR, ABCC9, ALOX12, CHAF1B, MTRR, PTGER3, HSD17B1, HTR1F, IL2, SLC9A7, IRAK4, ADORA1, MVD, WRN, SERPINA6, TNKS, PRPS2, PDK3, AKR1C2, MTNR1B, TNS1, SLC6A4, DHCR7, PIP5K1C, LIPM, PIK3CD, PDE10A, PPM1A, NFKB1, IFFO2, CNR1, NMUR2, FAP, PLA2G1B, UBE3A, FAXDC2, HOXD13, DRD2, TNFRSF1A, SSTR2, GATA4, TYMS, VPS45, SOAT2, SERPINH1, EFEMP1, PON1, ASMTL, ATP4B, NUDT3, HNRNPH2, SLC16A1, DNM3, BACE1, HRH2, PTPN6, SLC45A1, KCNJ5, HPSE, ATIC, CCNE1, AGPAT2, SLC9A2, CYP2C18, RPS4Y2, PLIN2, SC5D, PLD4, SULT1A1, INPP4B, HCRTR2, CCR1, TCTN1, EPHA8, AKT1, LOX, IDO1, ALDOA, SELP, DYRK2, RPS6KA2, PIM1, OGFRL1, MKRN1, DIRAS1, ACSF3, ALOX15B, POMT2, KCNC1, KCNE1, STK17B, EP300, SERPINB6, TBK1, RAD50, DUS2, CA7, GLYAT, ACACA, LBH, PTGER1, RPL5, ADAT3, GAK, MDM2, BACE2, SRC, ESRRB, BCAS2, CARNS1, PDK2, SLC45A3, APP, CEP72, RPS6KA3, PRTFDC1, HSD17B2, MST1R, TNK2, NMU, QRFPR, TTR, PCSK2, GRIK1, NQO1, EZH2, ANKRD42, PGA3, HOXD3, HMGCS1, FLT4, STOML1, GPR119, CPA1, SCN9A, DAPK3, TK1, SLC22A12, ADAM10, S1PR2, CD80, EGLN2, SERPINC1, BRAP, CREBBP, INPP5A, ALOX5AP, JAK3, BRDT, PCLAF, TH, SLC23A3, FOXG1, CES2, SOD1, HABP2, TCF3, CA2, KCNJ3, ALX1, TP53I3, CA11, FDFT1, INPP4A, CYP1A1, KCNA3, UPP2, MYLK2, ACHE, ESR2, UMPS, BMP4, SATL1, CA5A, HMGB1, FGF2, CC2D2A, SLC9C1, ALOX12B, ACP3, FNTB, F5, PRKCA, PFKFB3, SLC22A1, TDRD9, H2AX, ACVRL1, FA2H, KPNA2, PLA2G4A, NTMT2, RAD51C, ELANE, PGC, BAD, PDE2A, ATF6B, ALPG, DYRK1B, PON2, HSPA9, GPR151, CLK3, DUS3L, SFN, ALDH18A1, GRIN2B, IRAK1, AKR1B1, KDM1A, PTGS2, ABHD14B, APC, HEPHL1, SCD, SERPINF1, RAB9A, PECR, GOT2, SLC18A2, SAE1, OPRD1, MKNK2, NR1H4, PGAM1, VAT1, COX10, TRPV4, SERPINA10, TNF, P2RX3, GABRB3, DHX36, B9D1, CMA1, TNFRSF11B, SLC29A1, FAAH2, UBA2, SLC22A2, F2, NT5E, PLD2, JUN, MSH6, MKRN3, CA3, KCNK3, BDH2, EPHA1, RPL8, VCAM1, VWF, MAP2K4, ACP2, PRDX2, ADRB1, STIP1, SLC18A3, RAD17, PINX1, PRPF19, YWHAZ, NAE1, KDM4E, MMP7, PDSS1, PARP1, BAZ2B, CAMK2B, PLA2G2A, PTGER2, PAK1, PDGFRB, SLC9A8, PDK1, RARG, SLC2A9, RTN4IP1, SERPINE2, TKFC, ADCY2, LIPG, PTGES, CLK1, GOT1L1, DHRS1, YWHAQ, KPNA1, CHKA, EPHB3, ACP1, HTR1A, SCP2D1, H4C8, PDSS2, TXK, CA4, RASL11B, SLC6A2, MAPKAPK2, GABRA5, EEF2, RAB3A, ITGB3, XIAP, NOX4, CES4A, LDHB, HDAC5, NF2, NKIRAS1, HPGD, SLC9A4, GATA5, BLOC1S2, CYSLTR1, PHOSPHO1, PTHLH, CARD8, NPS, PTPN1, UGT1A7, RNASE3, KPNA7, PLD1, NR1H3, MOGAT2, DNMT1, BLVRB, MTR, TCTN3, SGK1, RARA, OR5J2, RPS4X, ALDOC, RPS6KA4, GYS1, NXNL1, FPR1, PIK3CB, ATP5F1A, SLC6A3, HRH3, ADRA1B, SMO, CDX2, MTHFD1, UGT1A6, ERP29, DHRS4, MOCS3, STK36, EGFR, GSK3B, PREP, PRDX1, TYR, AKR1D1, ADH1A, DIO2, KRT1, SCN2A, NEK1, CCND3, FDPS, MKI67, SERPINA3, KDM1B, HNRNPH3, DET1, HTR6, CDC7, RFC3, GC, NOD1, PORCN, CSNK2A1, MRPL3, UBE2I, PTGFR, NHS, CDK7, EPHX1, MAPK8, PCSK6, CDK2, CSNK1A1, BCKDK, CDKN1A, RAB9B, PTAFR, AFMID, SRSF4, ZNF354B, AKR1C8, RNF113A, TFAP2D, UGT2B4, ACE, GLE1, MEF2B, NR3C2, HTR7, EDN1, HOXD12, MFN1, TSC1, RBL2, BDNF, AIFM3, CYP2C19, CYP1A2, TMPRSS15, GAN, ADORA2A, PRMT6, PPIG, SULT1A2, ERN1, ZNF354A, CTSB, NOD2, PGA4, NUDT4, CCL2, KPNA5, FADS1, PIK3C2A, TSTD1, CA1, ASAH1, CHEK2, OXTR, TGM1, MMP8, GSK3A, RASL12, EZR, ASMT, SERPINB7, ADRA2B, REG1B, CTSA, PDE4B, FGFR1, PLA2G4E, CHRM1, EPO, BCL2A1, ZFAND4, AMY1A, IL6, IKBKB, HRH1, FOLR2, CSF2, SOAT1, CERK, IYD, MX1, NPY5R, CYP27B1, ALK, RASL11A, ABHD6, RAB7A, EPHA3, INSR, ZFAND6, IL1A, ATAD1, ERCC1, SLC23A1, MMP1, SULT1C2, F2R, DHX57, PTK6, HDAC7, CCNE2, NPBWR1, DUT, CH25H, DHFR, ALDH2, MGAM, ABL1, CDK9, CCNA2, UNC93A, CCR4, DHCR24, APH1A, IL17A, SERPINB13, NMNAT3, CDK5, GUSB, ESPL1, FBF1, APC2, RARB, ZBTB18, MMP2, NOTCH1, LEFTY2, HMGCS2, GRM5, PTK2B, SERPINE3, TERF1, SERPINA5, ABCC3, LNPEP, ADRA1D, PCSK9, LIPK, CXCR1, ADARB1, LIMK2, MCCC1, CTSE, UGT2B28, TUBB3, CCNB1, GPX2, GCGR, CYP3A43, PTPRG, MTOR, GBF1, LIMK1, MCL1, ITK, CTSV, CSK, FBP1, MAOA, PLD6, PLPP4, NTRK2, F9, DCTN5, AVPR1A, MYLK, OPRK1, PRKCG, HTR3A, PDE5A, SERPINB5, CDC25B, H2BC15, MSH3, CC2D2B, BBS9, ACTA2, CYP2A7, BMP1, ESR1, HNMT, PCCA, CHEK1, MAP2K1, CDX1, PTK2, ACSF2, GPT2, SULT1A3, CHUK, SLC44A1, NCOR2, SPAG6, AHR, PDPK1, ITGA2, SMAD6, ZGLP1, CALCRL, TUBB1, PLA2G7, HES5, DNM1L, APAF1, SUGCT, RCHY1, SERPINF2, LTB4R, APEX1, TTK, SLC9B1, PTPRC, PKN1, PCSK5, UGT1A9, GABRB2, ATP2C1, SLC25A26, ABL2, HTR2A, MAPK3, ADH5, QPCT, PCGF2, DNMT3A, PDE4A, PDE9A, BRD2, PROP1, IDI2, CD81, DHODH, GLRA1, DNAJC28, DVL1, YWHAB, HCRTR1, TBXA2R, CDK4, SERPINA7, SERPINA11, DLK1, RSPO1, HSD17B14, DCLRE1B, SLC4A1, HBS1L, COPA, DYNC2I2, DMGDH, AURKA, NAPSA, CYP3A4, SCAMP4, PPARG, CUX2, UGT1A5, TGM2, MC1R, BDKRB1, ABCG2, MMP9, CYP51A1, HLA-DQA1, MCHR1, AKR1C3, PLA2G4D, HOXA13, MFN2, GPR34, HSD11B1, ADAT1, CHRM3, SLC27A1, CYP7B1, PHKG2, SERPINA4, AXL, RET, NPY, ITPR1, SLC28A2, VAT1L, GPCPD1, EVX2, TERT, UGT8, SIRT5, F10, CYP24A1, LIPN, COXFA4, AKR1C4, DHRS4L2, PGR, AGT, HRH4, ERBB4, HSD17B6, STK10, SIRT1, BID, ROCK2, MINPP1, PTDSS1, ST6GAL1, MAGEC1, SLCO1B3, ABHD5, PRMT1, GRIK2, MUL1, PPIB, PAFAH1B1, SERPINB2, HNRNPF, ODC1, SERPINB10, GSR, ALLC, AKR1B15, CYP7A1, NMT1, LIN28B, MAPK1, FCGR2B, FGF1, LPP, PCYT1B, SHH, PIPOX, NQO2, IMPDH1, MEF2D, ASS1, CYP3A7, GRM4, MUTYH, AADACL2, CP, ALOX15, CCKBR, NTRK1, ADK, GFOD1, RTN4RL1, FOXRED1, PDE3B, ADAT2, CRHR1, CAT, HARS1, FGR, CES5A, CASP1, UBE3B, GATA3, TRPA1, FLT3, YWHAG, EIF4A1, CYP2D6, PTPRF, HTATSF1, CYP2R1, AMPD2, HDAC11, ERCC4, KPNB1, MAP3K7, CHRNA7, SUMO1, HCK, PTGR1, CANX, MPO, PNPO, CASP6, MMP3, PCSK4, ACSM2B, CASP8, PLEKHJ1, AVPR2, TXNDC9, CFTR, ERBB2, HIBCH, TLR4, VDR, SIGMAR1, PRF1, ADORA3, BECN1, PRPS1, SLC5A7, CYP3A5, CXCL10, RUSC1, CDK5R1, NCEH1, CNTN3, CXCR2, LIPF, TRPV1, NCOA1, CHRM5, MC4R, VANGL2, DAO, UGT1A10, LTA4H, SAT1, EPAS1, AQR, IST1, HTR2B, TAT, SERPINI2, IKBKE, LGALS9, CYP2C9, SULT1C3, CXCR3, FOXP3, KCNH2, HDAC4, SLC15A1, NLN, PEBP1, RSPO4, TPP2, MAOB, PHKG1, PIK3C2B, CCND2, PIM3, POMC, MMP13, PDYN, SLC45A2, TMPRSS11D, TEP1, MMP14, HSPA4, SLC9A5, AADACL4, CYP39A1, HEPH, DYRK1A, CETP, PPP1CA, FRK, FABP2, ABCC6, KPNA4, DDX47, CHRM4, HPRT1, TYW1, ITGB2, GABRA3, PCYT1A, NMNAT2, PI4KA, ITGAL, KCNK9, CTSD, MCM6, PSMA8, SLK, PSMB5, UGT2A3, YES1, ABCC8, HNF4A, NUDT11, TBXAS1, IPO7, GGPS1, GATA2, NPC1L1, GFOD2, SQLE, SERPIND1, KIT, KDR, ACYP1, DRD1, EDNRB, PPIC, IL6ST, TYRP1, MBNL1, ADAMTS5, C4B, DDC, DDX19B, PLEC, PTGIS, FABP4, PPARD, ICAM1, EFNA5, CHDH, PRMT8, VANGL1, DIP2C, PLPBP, SOX2, DRD5, DPP8, UTS2R, TRIP6, CYP11B2, TTC1, GUCA2A, CHKB, NMNAT1, NDOR1, JAK1, CES1, GSTA1, NDRG2, GABRA2, IMPDH2, RPL37, REN, RORA, SDCBP, KCNJ6, PDE4C, NR1I2, FAH, GRK2, DPP7, CYP2C8, AMACR, HSD3B2, DDOST, NR1H2, UGT1A1, FAAH, HDAC10, LGALS4, CAMLG, CTNNB1, STS, PDF, PRKCQ, CRPPA, NEK6, MED30, GLRA2, CALM2, IL1B, SSTR1, LIPE, TMEM216, EPRS1, MLNR, GOT1, YWHAE, PDE7A, TSPO, GRM2, DRD3, SYK, CA9, UGT2B10, FKBP1A, EFTUD2, CTSG, S1PR1, BAX, AADAC, CYP11B1, SERPINA1, GSS, AMPD3, ADA, HPDL, SNCA, ONECUT2, FAM3B, SLC5A1, PPP1R14B, FPGS, ART5, ACP4, DIP2B, SOD3, UGT3A2, YWHAH, ATP12A, RPE, CASP3, QDPR, DBF4, PTER, PLG, PTPRZ1, CD86, CD40, AGMO, HTT, CYP2B6, RTN4RL2, FLT1, G6PD, CA13, SCN11A, MTMR9, PTPRS, RPS4Y1, PIP4K2A, PIP4K2C, POT1, KCNA5, TOP3A, EPHA5, ESRRA, TDP2, EPHX2, ADAMTS4, SLC15A5, EPHA2, AXIN1, FABP5, MME, GNE, UGT1A3, TTC8, ITPR3, EARS2, FURIN, ALAS2, MGMT, SGTA, LCK, HMOX2, SLC15A4, SLC15A3, KCNH1, ARG1, RFC5, RRAGD, GRHPR, DNAJC6, HHEX, MTNR1A, IGF2, CAPN1, BBS10, GPT, EXOSC10, IDI1, PLA2G4B, UGT2A1, HDAC3, MBD2, DUS4L, MBTPS1, ALOX5, PRSS1, CHRM2, SULT1C4, CYP2A6, COQ8B, RAE1, GABRA1, PTEN, NTMT1, C5AR1, LSS, UPP1, F8, VLDLR, AOX1, PGLYRP1, PRKDC, NR3C1, PPIP5K2, TYK2, POLB, SSTR4, ROCK1, RXRA, PGGT1B, SCP2, COMT, PGA5, THNSL1, PSMA7, BHMT, SERPING1, IP6K3, NLRP3, CTSL, DHDH, PDE3A, SRD5A2, HAND1, F3, SERPINB1, SERPINA12, PTPN11, SLC44A2, TNS2, PSEN2, SCPEP1, DECR2, CLK2, ABHD4, SERPINB12, UGT2B17, CRH, ADRA2C, HOXD9, ACACB, BRS3, TNKS2, CDKN1C, SBK1, KEAP1, AKR1C1, GRK6, GPR35, AKR1A1, ABHD16A, SHBG, KPNA6, ADRA1A, RABGEF1, IFT122, EGLN1, MSH2, PCSK1, TPTE, CCNA1, MTHFR, HTR1B, CFD, PNP, MX2, SKP2, MAP3K5, DNM1, SERPINE1, SLC9C2, CLGN, LRRK2, SOX10, BIRC3, PTGDR2, ADCY5, TNNT3, RORC, ABCC1, PTGR2, CSNK2A2, IPPK, SPIRE2, NAAA, GABBR1, CA10, CA6, ADH4, NOS2, PLA2G4F, GART, SLC35A2, PLBD1, CTDNEP1, SLC45A4, CDC25C, PTGS1, IP6K2, APOA1, TAAR1, CAPN6, PDE6H, POMT1, CCNT1, DHX9, UGT1A8, MAPK9, PI4KB, SLC2A1, KCNQ1, HOXD10, DHRS2, IPMK, PLAAT1, HTR2C, BLK, GPBAR1, FN3K, SHMT2, GPR174, SYT1, BAZ2A, CA14, FOLR1, NCKAP1L, CYP17A1, TLR2, OXCT2, ADAM17, PIK3CG, MAPK10, CUX1, PTGIR, LASP1, CD38, PLK1, DHX30, ELOVL6, GBA1, TOP3B, CSNK1D, NID1, SOX9, SLC2A4, FABP3, NCSTN, CCNB2, SCAMP3, UGT3A1, GATA6, SLC2A2, BRD3, SERPINI1, NDRG4, OPRM1, ACSM1, NUAK1, PARP2, CBS, CA8, MLLT1, ZFAND5, HSPA5, SCAMP5, JAK2, BCL2, SLC46A1, RERGL, PLA2G2F, TINF2, STAT3, PRKCH, DBH, NBL1, CYP2U1, LTA, SLC19A1, OPA1, HSD17B3, ASNS, NR4A1, FCER2, PDE6G, HDAC1, ALOXE3, RXRG, MSRA, TLR9, GCK, EIF2AK1, FFAR1, CASP9, CSTF1, SLC9A3, SARS2, HMSD, GATA1, RASGRP3, MMP16, PIK3R1, F13A1, EIF2AK3, PPARA, ADORA2B, P2RX7, GLO1, PDGFB, FCGR2A, MNT, IP6K1, IDH1, ART1, CUL3, FYN, PDE6C, SST, COMTD1, PRKCD, RRAGC, STAT1, HDAC9, METAP2, EPHA4, HDAC6, LGALS7, PRMT3, FASN, SULT1E1, BTK, AKT3, GDA, POLR1A, NKIRAS2, CCT3, GLUL, DPF2, KIF11, TGFBR1, PCSK7, CNR2, SERPINB9, TACR3, PKM, CYP8B1, SERPINB4, PABPC1, CSF1R, SORD, GAD1, KPNA3, RFC4, GGH, DIRAS2, KIF24, SLC5A2, SRSF5, VEGFA, SREBF2, ETNK1, RNF113B, SLC9A1, SLC22A6, B9D2, MEF2A, ABCC2, QPCTL, RAD9A, HIF1A, PRKD1, SELE, SERPINA9, CALM1, PFAS, YTHDC2, NRIP3, LGALS3, SLITRK2, CTRC, TP53, NEK2, CDK8, CYP19A1, CERT1, MPG, SIRT2, LRTOMT, DAPK1, DPP9, CDK1, LYPLA1, ABCC4, CCNG1, AOC3, PDE4D, CYP1B1, ZFAND3, AGTR1, MTF2, TPTE2, AKR1B10, DVL2, ITGAV, CA5B, CSNK1G1, PRDX5, PTGER4, DIP2A, ATP5F1C, LYPLA2, SLC15A2, FLNA, GPX1, AR, GLRX5, PLAA, NOS3, CCNB3, RIDA, FPR2, BLM, PEMT, TYRO3, HMOX1, HCAR2, TYSND1, CBR1, ADH1B, HARS2, CPVL, DUS1L, RBP4, PPIP5K1, CCS, ATP4A, PIM2, RB1, TAS2R31, FEN1, TNS3, HTR4, MAPK14, FGFR2, AURKB, RFC2, XDH, SLC23A2, ADH6, BRD4, TRPS1, MKS1, CLK4, SLCO1B1, CHAT, STK17A, CTSS, MGLL, KCTD7, MAPT, HTR1D, PLAT, ERCC5, MAPK11, FIGNL1, MKNK1, IGF1R, HIPK4, NTRK3, HSD11B2, TAB1, TRPM8, HPD, FNTA, HNRNPH1, EGF, NCOR1, SLC9A9, SLC44A3, CA12, MET, HSF1, SLC36A2, ALDOB, SLC44A5, APEX2, APH1B, MMP12, SULT1B1, MBD1, LGSN, NFE2L2, TOP1, PREPL, CDKN2D, SRSF6, MCM8, EPHB2, MYC, CYP2A13, LGALS1, PDGFRA, THOP1, OR8K5, TTC3, LYN, VCP, PYGL, OXCT1, PLD3, PRPF31, CDC25A, GSTP1, MEF2C, DDX39B, LGALS8, NT5C1A, NUDT10, CTSK, NR1I3, TSN, RASD1, CD36, CCR2, DNM2, UBL5, DECR1, ITPK1, PSORS1C1, CCND1, SRRT, BDKRB2, MSMO1, HMGCR, BCL2L1, AADACL3, HSDL2, HDAC2, TOP2A, CPT1A, FABP1, NID2, ADRB2, DGAT1, ALPL, TACR1, SKP1, PIK3CA, XRCC3, CYP2E1, ART4, PRKCE, BCHE, FSCN2, ACYP2, SHMT1, POLI, TBC1D31, POLH, ATF6, DRD4, PLA2G4C, UGT2B11, CRYZL1, GRK1, PDE8B, PDK4, NAMPT, RPS6KA1, SMAD7, C4A, CYP2F1, MAK16, HSP90AA1, AXIN2, CYP2J2, CASP7, CASP10, TAGLN2, UGT2B15, IPO8, UGT2B7, SLC9A6, EPHB4, BMX, ETNK2, PPIA, CDK6, MITF, SERPINB8, ONECUT1, NOS1, WEE1, ANPEP, HSP90AB1, ONECUT3, MIF, SULT1A4, SERPINB3, ADRA2A, PSENEN, ZNF407, SCN10A, ATP5F1B, PSEN1

Column: DataSheet2.xlsx-Table_S7-Unnamed_1
Caption: Click here for additional data file
Genes (499): APOE, DNAJB1, MRC1, NR0B2, SERPINE1, AKR1B10, COPS5, ERN1, MAPK3, SALL4, CCL22, RND3, EDEM1, CREB1, CCNB1, APOA1, BCL2L1, RAC1, EBI3, CD28, CD69, CD1D, FOXO4, SOCS3, TNFAIP3, GPX1, SERPINB4, FOXA1, GLUL, ETS1, NLRP3, IL27, CD46, PRKCB, GSK3B, NAMPT, SLC10A1, MFN2, TIMP3, SPINK1, ALDH1L1, FGF2, DHX9, F2, CD81, TNFSF10, SCARB1, GOLM1, CCNG1, SRPK1, HNRNPH1, TFAP2A, TNFRSF10B, SAMD9L, HSPD1, TIPE2, UBE2L3, CXCL9, MBL2, EPHA2, SMYD3, VWCE, TLN1, NOTCH3, PRDM1, RAD51, ENO1, CASP8, CXCL8, IL4, IFNG, ATF7, BTLA, WNT5A, DICER1, IL1RN, CYP2E1, YWHAH, DNMT1, CXCR5, XIAP, LGALS3BP, TRIM52, IL32, ANXA2, IGF2R, TKT, GSTM1, CEBPA, APOBEC3H, TP53BP2, IDO2, EGF, ADAM9, AHNAK, IFNL3, CEBPB, PTGES, GC, PTGS2, CXCL10, ZHX2, KDM1A, FN1, MAPK8, CXCL13, PCNA, DEPDC5, SIRT2, JAZF1, ERBB4, TAGLN2, S100A9, AR, IFNLR1, PIN1, LEP, CXCR3, MICA, GRIK1, FNDC3B, BCL2, IL6, IL10, SOCS1, PROX1, ATF6, BIRC3, TLR3, BCL2L11, PDCD1, DLC1, PLA2G2A, PINX1, NLRC4, KIR3DL1, HNF4A, FOXP3, SYNE2, FUT2, HSP90AA1, CCND1, EPOR, ATM, CTLA4, FOXP1, DDX5, CASP1, IL18, EGFR, TGFB1, CAPNS1, IL23A, VCP, AIM2, GLI1, IL15, EPAS1, APOBEC3G, NR4A1, HMOX1, CXCL12, FAS, LTBR, IRS1, SPP1, IL21R, MCM7, GSTO2, PTPN12, CTTN, TNFRSF1B, PLK1, MMP3, EIF2AK2, CTHRC1, HLA-DRB1, NANOG, NFAT5, MAPK14, MTDH, FUT8, CFLAR, PARP1, HSPA5, DLL3, SFRP1, CD276, PTPN22, TIMP1, HLA-DQA1, STAT3, RPS15A, UBE4B, EIF4E, SRC, RXRA, MMP10, MAT2A, URGCP, HFE, FURIN, NR1H4, HLA-B, KLRK1, FOXO1, RAB5A, IL12B, MBOAT7, HSP90B1, LAMTOR5, PDIA3, SERPINB3, MKI67, XRCC1, MMP9, CAT, FGFR1, HTATIP2, GLB1, GPT, BMI1, IL34, PEBP1, TGFBI, YAP1, CD274, TNFRSF10A, TXLNA, SOD2, ZC3HAV1, APOBEC3F, TSC2, RASSF1, YY1, GSTP1, BECN1, SMAD3, CDK14, IGF2, LIN28A, TRIM25, HLA-DQB1, STAT4, DNMT3A, NUPR1, ASS1, PPARGC1B, MAP1LC3A, CDK2, SMARCE1, PRDX1, TLR2, XRCC4, AKT1, IFNAR2, LTA, SELE, SETDB1, SIRT1, FCN2, MTHFR, TNFRSF14, EPCAM, FABP1, IGF1R, LGALS9, IL12A, KIF1B, ADAR, IFITM3, CCR5, UBE2Q1, SPINK13, HSPA1B, TGFBR1, PTEN, EZH2, CA2, HLA-A, IKBKB, ILF2, IL16, KIF4A, CCN2, FASLG, AICDA, APOB, PPARGC1A, DDX3X, PIGR, HAMP, CCR2, XPO4, ICOS, ALB, HNRNPL, C9, MIF, BRD4, CCL2, ID1, TNF, IL26, PTN, APOBEC3B, SKP2, ATXN7, IL6R, P2RX7, NPM1, CEACAM1, GPC3, CCL4, SPHK1, RIGI, PRKAA1, FASN, ESR1, IFNA1, KRAS, OGG1, UHRF1, CPD, IDO1, VDR, E2F5, HAVCR2, CRP, CALR, RAP1B, LASP1, ENPP2, PRMT1, EEF1A1, APOC1, EGR1, STK11, FGL2, RSF1, RHOC, CD34, CAV1, ATG12, TP73, MAPK1, CXCL2, ING5, ADIPOQ, TERT, AFP, SFRP5, SATB1, HNF1A, IL22, XRCC5, ITGA6, ORM1, CTBP2, NDC80, ISG15, NMI, KRT18, APOM, HMGB1, FOXM1, PNPLA3, HLA-DPA1, IFNL4, DLL4, PPP1R13B, SIAH1, TSPAN1, FGFR2, CCL5, E2F1, MTA1, NR1H3, PPARG, BIRC5, PDGFRB, TLR7, CCND2, CASP10, VPS4A, MACC1, HIF1A, MAP2K7, MAP3K14, TLR4, KRT19, RAD52, FAP, IL21, CD68, CCNE2, PPARA, NOTCH1, LEPR, PTPA, ILF3, SUMO3, MYC, TGFBR3, JUN, JAK1, CP, NFE2L2, RAB18, SOX4, GSTT1, CLDN1, CTNNB1, IRF1, AZIN1, HLA-G, AGO2, TEP1, IL33, VEGFA, TAP1, RACK1, LIN28B, TGFBR2, ANGPT2, FOXA2, VTCN1, NEDD8, CDKN2A, USP18, BST2, CD24, ERBB3, JAG1, ATG5, EXO1, MMP1, PGD, CDH1, RAN, ZEB2, TP63, RELA, CXCR4, PCK1, MDM2, DKK1, MMP14, WNT3A, ERBB2, CENPA, SREBF1, RAF1, G6PD, HSPB1, EZR, NEDD4, PML, TP53, MCM3AP, IL17A, PPIA, CDKN1A, STAT1, GDF15, CD44, CD40, EGR3, GJA1, PTK2, PDCD6IP, STUB1, PIWIL1, RB1, EGR2, NR2C2, PTTG1, TLR9, SETD1A, SMAD7, HK1, ERCC5, HNRNPK, NDRG3, RPS7, POU5F1, TM6SF2, NFKBIA, PDCD1LG2, PIK3CA, ICAM1, MYD88, AXIN1, RARB, IL1B, SUMO2, ETS2, NFKB1, RORC

Column: DataSheet2.xlsx-Table_S7-Unnamed_2
Caption: Click here for additional data file
Genes (503): LILRB1, POMT2, FLVCR1, IRF9, TAS2R7, ATP6V0B, PEPB, SIN3B, LEFTY1, FAS, PTPA, MAGEB2, ERCC3, VPS26B, NFKB1, FCRLB, MYBL1, IL10RB, UBASH3B, DNAJB13, BCAM, CENPB, SMPD1, PHETA2, PAX5, PPP2R3A, RMDN1, APOB, DNAJB12, SERPINB3, HIVEP3, LILRB2, LRATD2, VPS4B, NR0B1, PPP2R5B, H2BC26, MRAS, ABCB11, PPP2R2B, RIMKLB, BLVRB, VAPB, MAGT1, MAGEB10, GATB, DIPK1B, PURB, CSTB, CRKL, MAFB, PPP2R3C, PHLDB2, BDP1, PLBD1, DCC, PIGB, MEX3B, ELOA, AXIN1, DUSP3, APOBEC3G, NIPBL, BCL3, SPTSSB, FAM9B, SLC49A4, NMBR, CIDEB, MAOB, MAGEB1, BPIFB6, DNAJB5, RASL10B, RAG1, MAGEB16, CD300LB, APOBEC3H, CRTC1, BTG2, JAK3, TAP1, CLCNKB, RNPEPL1, H2AB1, PCDHGB1, DOP1B, RELB, FAM107A, DNAJB4, UNC45B, FLCN, C4A, TAP2, BCL11A, USP7, CCR5, PPIB, ATP6V1B1, RUMY2, CDH1, RHBG, TAS2R1, RALB, PRDM1, CCKBR, TLCD3B, OGG1, MICB, BCAS1, MIMS2, POLR1B, PSAP, SLC20A1, LIN7B, PPP2R5A, TNFRSF17, LYN, MEF2B, EBF2, MYBL2, POLR3B, CDC73, DUXB, CYBC1, GABBR1, EBI3, GPRASP3, BCL7B, SDHB, HLA-B, RALA, CASP8, CIBAR2, FLNB, APOBEC3F, FKTN, GSDMB, CRYGB, BCL7C, SART1, SEC24B, BPIFB2, TAS2R13, ABCB10, CLPB, TSHR, H2AB2, DBF4B, SERPINB7, FAM193B, ZMPSTE24, NAGA, DPM3, TIFAB, KATNBL1, IVNS1ABP, PCDHGB7, MST1R, NELFB, LTA, HOXA9, NR0B2, SERPINB8, BCL9, BPIFB3, NFYB, SNRPB, F9, PPP3R1, CTNNB1, TAS2R10, HIVEP1, MOV10, CYP2B6, THRB, C1QB, NFKBIB, RNASEH2B, FAM89B, SMARCB1, MOCS2, RNPEP, CARD11, FLI1, CYB5B, BPIFB4, PLXNC1, SERPINB4, LILRB4, INO80B, ABCB5, ELAVL2, LDHB, H2AC21, CSH2, PBX4, RAD51B, HIVEP2, NFKBIA, FKRP, CXADR, SLX1A, POMT1, ABCB6, LIN28B, RFXANK, FAM234B, EVI5, SCARB1, SIRAL1, CYB561D2, APOBEC3C, MOS, UNC13B, APBB3, IFNGR1, RIC8B, APOBR, NIBAN2, MAML2, SLC25A32, CYBA, UBB, CYRIB, RBBP8, CLEC18B, DNAJB8, APOBEC3A, KLKB1, SERPINB2, BTG4, ABRAXAS2, FAM120B, CYB561, VTI1B, MRPL58, TANK, NLRP1, BCL2, PCDHGB4, FAM111B, GLI3, BCL6, DNAJB6, NFKBIZ, PBX1, MAGEB17, GMPPB, TSLIG3B, ERCC6, RNF6, PPP2R5C, EBF1, BCAP31, BTAF1, BCAS2, FAM13B, APOBEC2, BCL10, PHLDB1, MGAT4B, POMGNT1, NIBAN3, BTG3, NFKBIE, RASL11B, VHL, RRAS2, ING1, EFR3B, PVR, SEC22B, BCL6B, EDNRB, IFNL3, TFE3, ASF1B, BANK1, VEGFB, MMP9, MGAT5B, PPP2R3B, BRAF, RARB, FANCB, GP1BB, BCL7A, REL, CD1A, FAU, CR2, ALDOB, CCR7, ABCB8, SAFB, VPS13B, RAG2, FETUB, FES, MAGEB3, BLNK, MMP11, FAM124B, MYH7, IL7R, POLR2B, PTCH1, SEC23B, SCARB2, MAGEB4, NPB, LBR, SMO, IL18BP, HEXB, ROS1, MSH3, CLEC2B, CBLB, DIP2B, PPP2R2C, ALG10B, PLEKHB1, APBB1, FAM50B, LILRB5, VPREB3, PTCH2, GOLGA7B, ERAS, ABCB4, TAS2R9, ELOB, CHGB, SERPINB11, GOLGB1, RAD23B, MUC5B, SCN4A, S100A9, ZXDB, RSPO1, NRAS, FAM110B, MCRIP1, RFLNB, APOBEC3B, KLRB1, EIF3B, ERBB4, APOBEC4, PPP2R2D, PCDHGB3, SLC25A47, PCDHGB2, JUNB, PLEKHB2, NPBWR1, CYBB, ELOC, PCDHGB5, PDGFRL, CYP21A2, DNAJB2, DNM2, ZYG11B, CHUK, EVI2B, GYPB, SNRPB2, HAVCR2, IL17RB, RGMB, FAM53B, RAD54B, PPP2R5E, HSP90AB1, RORB, FEM1B, CFB, HELB, F13B, RET, CTSB, ABCB1, ERG, LIPB, MON1B, NFKB2, MET, EVI2A, SEC16B, EBF4, PBX3, SEC31B, PTPRC, KRAS, GPRC5B, HNF1B, RRP1B, FUT2, ABCB9, SART3, ANK2, WWOX, VPREB1, NOTCH2NLB, TAS2R8, SMR3B, PIK3CA, ITPKB, FOXN2, PRCC, PPP1R12C, MINPP1, MZT2B, RRM2B, SFTPB, IKBKB, PCDHGB6, DNAJB14, TP53, ETS1, CRK, GABBR2, DNAJB7, TAC3, NFKBID, ARSB, GCH1, GZMB, RETREG1, PSMD7, TAS2R14, KARS1, MRTFB, DNAJB1, IFNAR2, HRAS, BUB1B, IKBKE, NFKBIL1, BTLA, TNFRSF10B, ERBB2, MZB1, PPP3R2, CLEC1B, BCL9L, FAM20B, IKBIP, UNC5B, PPP2R5D, RSF1, NDUFA13, MYB, H2AB3, NFRKB, NAGLU, NFIB, PBX2, LZTS1, LARGE1, APOBEC1, LILRB3, DNAJB11, IFNG, FAM3B, ATM, STAT1, RNF139, EDDM3B, TRNT1, MAGEB5, CIAO2B, HAVCR1, EBF3, NPPB, IGF2R, CD48, FCRLA, MAGEB6, RHOB, RRAGB, HACD2, ATP5PB, HNF1A, LTB, APH1B, CRYAB, BCAS4, CLEC12B, NMB, DNAJB9, RAD9B, FLVCR2, VTN, IKBKG, HUS1B, BTG1, APBB2, RASA1

Column: DataSheet2.xlsx-Table_S7-Unnamed_3
Caption: Click here for additional data file
Genes (64): DNMT3B, UBD, AFP, POR, TNF, AKR1B10, SOX11, FOXM1, GPSM2, NDC80, CCND1, F2, TLR4, STAT4, MDM2, PNPLA3, KIF1B, KRT19, PRDM1, IL17A, CAV1, HLA-DQA1, LTBR, ADAM17, LGALS3BP, CDKN2A, IL17F, GPT, CDH1, IL1RN, EGF, MFN2, IL1B, USP18, ERBB3, EGFR, NDRG3, GSTP1, IL10, IFNA13, AXIN1, MICA, HLA-DQB1, STAT3, PDIA3, APOBEC3B, IL1A, IL21R, FBL, ADAM9, ESR1, HAVCR2, GLUL, MAPK3, ALB, LPA, AQP5, IL2, TP53, ATXN7, VTCN1, BGLAP, TNFAIP3, IFNA1
